Source: Rummagene, which extracts columns of genes from supplementary tables. Genes are given as human symbols even where the study used another organism, and not in the table's order.

Genes (17): CCL2, CXCL16, IFNB1, IFNG, IL10, IL17A, IL3, IL5, IL6, LIF, MMP3, MMP9, PGF, SLPI, TNF, TSLP, VEGFA
Column: srep08913.nxml--Name
Caption: proteins in 4T1-conditioned medium are listed in the order of relative fluorescent intensity in **Table 1**  Proteins identified in the cytokine tip assay on 4T1-conditioned medium. The detected proteins are presented in order of abundance (strong fluorescence signal). The positive control, Positive 1a: biotinylated IgG, is shown as a referenceMMP-3Fas/TNFRSF6CD11bIL-3SLPIIFN-gammaIL-12 p70G-CSFMMP-9IL-10IL-17IL-12 p40/p70IL-6IL-5IFN-betaGM-CSFTNF-alphaTGF-beta 1MIP-3 alphaVCAM-1PlGF-2ProgranulinTSLPMCP-1MMP-14/LEM-2LIFTNF RI/TNFRSF1AVEGFCXCL16VE-Cadherin

Paper: PMC4352862
